Paper: PMC7880683 (part 1 of 2)
Source: Rummagene, which extracts columns of genes from supplementary tables. Genes are given as human symbols even where the study used another organism, and not in the table's order.

Column: elife-64370-supp1.xlsx-Sheet1-Gene
Caption: single factors including previously published positive controls SETDB1, SUV39H1 (Ceol et al., 2011) (see **Supplementary file 1**)  Schematic of screened pools of epigenetic factors and source plasmid references
Genes (76): ARID3B BRD2 BRPF1 CBX1 CBX3 CBX5 CBX6 CBX7 CBX8 CCDC71 CDC5L CDYL2 CHMP2A CHMP2B CHMP6 CHMP7 CHRAC1 CITED1 CITED2 CITED4 CTCF DEK DMAP1 DPF2 ELF3 EZH1 EZH2 HDAC10 HDAC3 HDAC6 HDGF HDGFL3 HMGA1 HMGN1 HMGN2 HMGN5 ING1 ING2 ING4 JADE1 JADE3 KAT2B KAT8 KDM1A KDM4B KMT5B MBD1 MBD3 MDM4 MECP2 MIER2 MLLT11 MRGBP MTA2 MTA3 MYBL2 PHF23 PHF8 PPARG PRMT5 PYGO2 RNF2 SATB1 SATB2 SETDB1 SMARCAL1 SMARCB1 SMARCC2 SUV39H1 SUV39H2 TAF1 TNFAIP6 TRIM24 TRIM28 YEATS4 ZCWPW2

Column: elife-64370-supp3.xlsx-SATB2-_and_NC-associated_genes-ABCC4
Caption: SATB2-associated genes that are neural crest related (Sheet 1) SATB2-associated genes, determined by using GREAT genomic region association ‘Basal plus extension’ (proximal 10 kb upstream of TSS, 5 kb downstream of TSS, distal up to 100 kb).(Sheet 2) Neural-crest-associated genes. (Sheet 3) SATB2/neural-crest-associated genes. (Sheet 4) Human predicted orthologs (DIOPT) of SATB2-Bound genes (TSS+ gene body +/- 3 kb)
Genes (126): ACVR2A ACVR2B ALCAM ANKRD50 BHLHE40 BMPR1A CDH6 CDON CNBP CNDP2 CNN3 COL11A1 CTSB CTSH CXCR4 DACH1 DCT DEGS1 DISC1 DLG1 DLL1 DLX2 DPYSL2 DTNBP1 EDN1 EFNB1 EFNB2 EIF2S1 ERBB2 ERBB3 FGFR1 FGFRL1 FRZB FZD3 FZD7 GDF6 GMPS GPD1 GPR143 GSC HAND2 HES1 HES4 HHIP HOXA3 IGFBP3 IL17RD KAT6A KCTD15 KRT18 L1CAM LAMA5 LATS2 LEF1 LMO4 LOXL3 LRMDA MAFB MARVELD1 MEF2A MEF2C MEIS1 MITF MOCOS MREG MSX2 MYC NRG1 NRG2 NRP1 NRP2 OCRL PAH PAX3 PAX7 PBX1 PCDH10 PCNA PEPD PLCB3 PMEL PNP POU3F3 PRDX1 PTTG1IP RAB7A RARA RARG RDH10 RET RNF41 RTKN RUNX2 RXRA RXRG SDC4 SEMA3F SFRP1 SFRP5 SLC22A7 SLC39A1 SLC4A2 SLMAP SMAD4 SMARCA4 SNAI1 SNAI2 SOX10 SOX4 TES TFAP2A TFAP2C TFAP2E TNC TRAF4 TWIST1 TWIST2 UBE2I VENTX VGLL2 WNT1 WNT11 WNT5B WTIP ZEB2 ZFP36L1

Column: elife-64370-supp3.xlsx-NC-associated_genes-ABCC4
Genes (319): ACBD7 ACVR1 ACVR2A ACVR2B ALCAM ALDH16A1 ALDH1A2 ALDH2 ALK AMDHD2 ANKRD50 AOX1 AQP7 ASPM ATIC ATOH8 ATP1B3 BARX1 BHLHE40 BHLHE41 BMP2 BMP4 BMPER BMPR1A BTBD6 CCDC136 CCND1 CD200 CDH2 CDH6 CDON CFL1 CFL2 CHD7 CHGA CHRNA4 CITED2 CITED4 CNBP CNDP2 CNN3 COL11A1 COL15A1 COL2A1 COL5A1 COLEC11 CRIP2 CSF1R CTR9 CTSB CTSC CTSH CXCR4 CYB5A CYP26A1 CYP26C1 DACH1 DCT DDX21 DEGS1 DERA DISC1 DLG1 DLL1 DLX2 DPYSL2 DPYSL3 DPYSL4 DPYSL5 DSTN DTNBP1 EDN1 EDN3 EDNRA EDNRB EFNB1 EFNB2 EGR2 EIF2S1 ERBB2 ERBB3 ERBB4 FGF10 FGF19 FGF3 FGF8 FGFR1 FGFRL1 FLNC FLRT3 FMR1 FOXC1 FOXC2 FOXD1 FOXD2 FOXD3 FOXD4 FOXD4L1 FOXD4L4 FOXD4L5 FOXD4L6 FOXI2 FOXS1 FRZB FZD3 FZD7 GADD45B GART GBX2 GCH1 GDF6 GDNF GIPC2 GMPS GPD1 GPR143 GREM1 GSC GSDME GSTP1 HAND2 HES1 HES3 HES4 HHIP HIF1A HOXA1 HOXA2 HOXA3 HOXB1 HOXB2 HOXB3 HTR2B ID2 ID3 IGFBP3 IL17RD IMPDH1 IRX1 ISL1 ITGB1 KAT6A KCTD15 KIT KITLG KLF2 KRT18 L1CAM LAMA5 LATS2 LEF1 LEO1 LHX6 LIMD1 LMO4 LOXL3 LPL LRAT LRMDA LRP5 LRP6 MAFB MARVELD1 MASP1 MDK MECOM MED12 MEF2A MEF2C MEIS1 MEIS3 MITF MOCOS MPV17 MREG MSX1 MSX2 MYC NES NEUROD4 NEUROG1 NRARP NRG1 NRG2 NRP1 NRP2 NRTN NUSAP1 OCRL OSR1 OSR2 OVOL2 PAH PAICS PARP3 PAX3 PAX7 PAX9 PBX1 PBX2 PBX3 PBX4 PCDH10 PCDH18 PCNA PDGFRA PEPD PHACTR4 PHLDA1 PHOX2B PITX2 PKNOX1 PLCB3 PMEL PNP POLD1 POU3F3 PPAT PRDM1 PRDM12 PRDX1 PRDX2 PTTG1IP RAB11FIP2 RAB12 RAB32 RAB3C RAB7A RADIL RARA RARG RASL11A RAX RDH10 RET RGS14 RHOU RNF213 RNF41 RPE65 RTF1 RTKN RUNX2 RXRA RXRG SDC4 SEMA3C SEMA3D SEMA3F SFRP1 SFRP5 SHH SKIDA1 SLC1A3 SLC22A7 SLC39A1 SLC40A1 SLC45A2 SLC4A1 SLC4A2 SLMAP SMAD4 SMARCA4 SMO SNAI1 SNAI2 SOX10 SOX11 SOX4 SOX8 SOX9 SPRY1 SQSTM1 STAT3 STMN1 SUMO1 SUMO2 SUMO3 SYNGR1 SYPL1 TBC1D5 TBX1 TBX22 TENT5B TES TFAP2A TFAP2C TFAP2E TFEC TGFB2 TGFB3 TGFBI TMEM243 TNC TRAF4 TSPAN3 TTC8 TWIST1 TWIST2 UBE2G2 UBE2I VENTX VGLL2 WNT1 WNT10A WNT11 WNT3A WNT5B WNT8A WTIP XBP1 ZBTB10 ZEB2 ZFP36L1 ZIC1 ZIC3 ZIC4 ZIC5 ZMAT1

Column: elife-64370-supp4.xlsx-FC_1_p_0_05-test_id
Caption: RNA-seq of SKMEL2 TetOn SATB2 48 hr +/- doxycycline.(Sheet 1) Genes with a log(2) fold change >1.0 and a p-value<0.05. (Sheet 2) Unfiltered RNA-seq expression data
Genes (1933): A2M ABAT ABCA1 ABCA2 ABCA7 ABCB4 ABCB5 ABCC11 ABCC2 ABCG5 ABHD2 ABLIM2 ABR ACADVL ACAN ACAP1 ACCSL ACE ACHE ACP5 ACP6 ACSF2 ACSL6 ACTL7B ACTL8 ACVRL1 ADA ADAM19 ADAM21 ADAM8 ADAMTS1 ADAMTS15 ADAMTS17 ADAMTS4 ADAMTS6 ADAMTS7 ADAMTSL1 ADAMTSL2 ADAP1 ADAT2 ADCY2 ADCY8 ADGRB1 ADGRD1 ADGRE1 ADGRF1 ADGRF4 ADGRL4 ADISSP ADM2 ADORA3 ADRA1B ADSS1 AEBP1 AFAP1L1 AFAP1L2 AGMO AGPAT1 AGT AHR AIF1L AIM2 AJAP1 AK5 AKAP1 AKAP12 AKAP6 AKR1B10 AKR1C3 AKR1D1 ALCAM ALDH16A1 ALDH1A1 ALDH1A3 ALDH1B1 ALDH2 ALK ALOXE3 ALPG ALPI ALPK1 ALPP ALS2CL ALX1 AMOTL2 AMPD3 AMPH ANGPTL2 ANGPTL4 ANK1 ANK2 ANKAR ANKDD1A ANKEF1 ANKRD1 ANKRD30B ANKRD33B ANKRD44 ANKRD65 ANO1 ANO7 ANPEP ANTXR1 ANXA1 ANXA10 ANXA9 AOX1 AP1S2 APOA4 APOC2 APOE APOL1 APOL2 APOLD1 AQP1 AQP3 AQP5 AQP6 AQP7 ARC ARHGAP15 ARHGAP18 ARHGAP23 ARHGAP29 ARHGAP30 ARHGAP31 ARHGAP9 ARHGDIB ARHGDIG ARHGEF10L ARHGEF16 ARHGEF19 ARHGEF28 ARHGEF3 ARHGEF40 ARID3B ARID5B ARL10 ARL14EPL ARMC9 ARMCX1 ARRB1 ARRDC4 ARSI ARSJ ASAH1 ASB2 ASB9 ASPG ASS1 ATF3 ATOSA ATOSB ATP10A ATP10B ATP12A ATP1A3 ATP2A3 ATP2B3 ATP2B4 ATP2C2 ATP6V0A4 ATP6V0D2 ATP8A1 AXIN2 AXL AZGP1 B3GALNT1 B3GALT1 B3GALT4 B3GNT7 B4GALNT3 B4GALT4 B4GALT6 BACE1 BACH2 BAIAP2L2 BBC3 BCAR1 BCAT1 BCHE BCORL1 BDNF BEND6 BEX5 BFSP1 BHLHA15 BHLHE23 BHLHE41 BIN1 BIN2 BIRC3 BLACAT1 BLK BMF BMP8A BMPER BMPR1B BMX BOP1 BPIFB2 BPIFB3 BPIFB4 BRSK1 BSND BSPRY BST2 BTBD16 BTBD19 BTG2 BTN3A3 BZW2 C10orf120 C11orf86 C11orf96 C1QL4 C1QTNF12 C1QTNF4 C1QTNF5 C1QTNF8 C1orf210 C1orf94 C20orf203 C20orf204 C3 C6orf132 CA3 CABLES1 CACNA1G CACNA1H CACNA1I CACNG1 CADM1 CALB2 CALCOCO1 CALCR CALHM3 CALML5 CAMK2A CAMK2B CAMK2D CAMP CAMSAP3 CAPN5 CAPN8 CARD10 CARD16 CARD6 CASP1 CASP4 CASTOR1 CAVIN3 CBARP CBR3 CCBE1 CCDC167 CCDC186 CCDC197 CCDC60 CCDC88C CCL20 CCL22 CCN2 CCND1 CCNG2 CCR3 CD19 CD247 CD300C CD300LF CD34 CD36 CD44 CD70 CD74 CD79B CD82 CD8A CD9 CD96 CDC16 CDC42BPG CDC42EP1 CDC42EP2 CDC42EP4 CDCA7L CDH13 CDH15 CDH19 CDH24 CDH3 CDH7 CDK18 CDKN1A CDKN1C CDSN CEACAM21 CEBPA CELF2 CELSR2 CERCAM CERS1 CES5A CFD CFH CGB7 CGN CGNL1 CHAC1 CHD5 CHEK2 CHGA CHI3L2 CHKA CHMP4C CHN1 CHRM4 CHRNA4 CHRNB4 CHST1 CHST13 CHST3 CIB2 CIDEA CILP2 CIMAP1D CIROZ CISH CIT CITED1 CITED2 CLCN2 CLCNKA CLCNKB CLDN19 CLDN4 CLDN9 CLEC17A CLEC2B CLIC3 CLIC6 CLIP4 CLSTN3 CLTRN CLU CMTM5 CNBD2 CNKSR2 CNN1 CNOT12 CNPY1 CNTFR CNTNAP1 COL11A2 COL13A1 COL15A1 COL19A1 COL1A1 COL23A1 COL27A1 COL2A1 COL4A5 COL5A1 COL5A3 COL6A1 COL6A2 COL6A3 COL7A1 COL8A2 COL9A1 COL9A2 COL9A3 COLEC10 COPZ2 CORO1A CORO2B COX6B2 COXFA4L3 CPA4 CPED1 CPLX1 CPM CPN1 CPNE5 CPNE7 CRABP2 CRACD CRACR2B CRB3 CREB3L2 CREB3L3 CREG1 CRIM1 CRIP2 CRLF1 CRYAA CRYAB CRYBB1 CRYBG2 CRYGC CRYL1 CSF1 CSF2RB CSPG4 CSRNP1 CSRP2 CST1 CTDSPL CTIF CTLA4 CTSB CTSC CTSE CTSV CTSZ CUBN CX3CL1 CXCL6 CXCL8 CXXC5 CYB5R2 CYGB CYLD CYP11A1 CYP1A1 CYP2S1 CYP39A1 CYP7B1 CYSRT1 CYTH4 DAAM1 DAB2IP DACT1 DAO DAPK2 DBN1 DCBLD2 DCHS1 DCSTAMP DCT DCTPP1 DDAH2 DDR1 DEF6 DEGS2 DENND2A DENND2B DENND6B DEPP1 DES DGKA DHCR7 DHH DIP2C DIRAS1 DISP2 DIXDC1 DKK1 DLL1 DLX3 DMBT1 DMBX1 DMD DMKN DMPK DMRTB1 DNAH1 DNAH10 DNAH6 DNAI1 DNAI2 DNAJC12 DNASE1L3 DNER DOC2B DOK7 DOP1B DPYD DPYSL3 DRP2 DST DTNA DTWD1 DTWD2 DTX3 DUOX1 DUSP1 DUSP10 DUSP15 DUSP19 DUSP2 DUSP5 DUSP6 DUSP8 DUXA DYNC1I1 DYNC2LI1 DYSF EBF4 EBI3 ECE1 ECM1 ECSCR EDIL3 EDN2 EDNRB EEA1 EEF2K EEIG1 EFCAB12 EFNA1 EFNA3 EFNA5 EFNB1 EFS EGR1 EHD1 EHD2 ELF1 ELK3 ELN ELOVL6 ELOVL7 EML1 EMX1 ENG ENOX1 ENPP1 ENPP2 ENTHD1 ENTPD2 EPAS1 EPCAM EPHA10 EPHA2 EPHA3 EPHA4 EPHB3 EPPK1 EPS8 EPS8L2 EPSTI1 ERBB2 ESPNL ESR1 ESRP1 ETHE1 ETV1 EVA1A EXOC3L2 EXPH5 EXT1 EYA1 F11R F12 F13A1 F2R F7 FAAH FABP3 FABP6 FADS3 FAHD2B FAM107A FAM110C FAM131C FAM162A FAM167A FAM167B FAM170A FAM181A FAM184B FAM222A FAM25A FAM3B FAM3D FAM43A FAM81A FAM90A1 FAP FASLG FAT2 FAXDC2 FBLIM1 FBLL1 FBLN1 FBLN2 FBP1 FBXO36 FCGR2A FCRL6 FEZ1 FFAR1 FFAR3 FGD3 FGF1 FGF4 FGF8 FGFBP2 FGFR1 FGFR3 FGFRL1 FGR FHL2 FHL3 FIBCD1 FIGNL2 FJX1 FLNC FLRT2 FLRT3 FLT1 FMNL1 FN1 FOSB FOSL2 FOXA3 FOXD3 FOXO3B FOXP1 FOXS1 FRAS1 FRG2B FRK FRMD3 FRMD5 FRMD8 FRMPD4 FSCN1 FSTL1 FSTL3 FSTL5 FURIN FUT1 FZD2 FZD4 FZD8 GAB4 GABBR1 GABPB1 GAD1 GADD45B GAL GAL3ST2 GAL3ST3 GAL3ST4 GALNT10 GALNT3 GALNT5 GALR2 GARIN5B GAS1 GAS2L3 GASK1A GASK1B GATA1 GATA5 GBGT1 GBP1 GBP2 GBP3 GCGR GCKR GDF1 GDF11 GDF5 GDPD5 GEM GFAP GFI1B GFOD1 GFPT2 GFRA2 GGT1 GGTA1 GHRHR GIMAP2 GIPC3 GIPR GJA3 GJC2 GK GLIPR2 GLT1D1 GLTP GLUL GMFG GMPR GNAT1 GNAZ GNG11 GNG7 GNLY GPCPD1 GPD1 GPD1L GPM6B GPNMB GPR137B GPR142 GPR143 GPR157 GPR162 GPR17 GPR179 GPR31 GPR37 GPR65 GPR85 GPRIN2 GPSM1 GPSM3 GPT2 GPX3 GPX7 GRAMD2A GRB7 GRIK2 GRIN2D GRM4 GSDMA GSDMC GTF2IRD1 GTPBP2 GZMM H1-0 H1-8 H2BC5 HAPLN2 HAPLN3 HAPLN4 HAS2 HBA1 HBEGF HCN4 HDAC11 HDAC5 HDAC9 HECTD2 HES2 HES4 HEYL HHIPL2 HID1 HIVEP3 HKDC1 HLA-DMB HLA-DRA HMGA2 HMGCL HNF4A HOXA11 HPCAL4 HPGD HPS4 HR HRH1 HS3ST6 HSD17B3 HSPA1A HSPA1B HSPA1L HSPA6 HSPB1 HSPG2 HTR3B HTR7 HTRA1 HTRA3 HYAL1 ICOS ICOSLG ID4 IER5L IFFO2 IFI16 IFI27 IFI44 IFIT3 IFITM10 IFNA17 IFNA4 IGDCC3 IGF2BP1 IGF2BP3 IGFBP2 IGFBP3 IGFBP4 IGLL5 IGLON5 IGSF11 IGSF8 IKBKE IL11 IL13 IL16 IL17B IL18 IL1RAPL1 IL20RB IL21R IL23A IL23R IL32 IL34 IL4R IL6R IMMP2L INAVA INMT INPP4B INPP5D INSC INSIG2 IQSEC1 IRAG1 IRAK2 IRF1 IRF4 IRF7 IRF9 IRGC IRS1 ISG20 ISM2 ITGA2 ITGA4 ITGA5 ITGA7 ITGA9 ITGAD ITGB4 ITGB6 ITGB7 ITIH5 ITIH6 ITLN1 ITPK1 ITPRIP JAG1 JAG2 JAK3 JPH3 JUN JUNB JUP KALRN KAT2B KATNB1 KCNA7 KCNC4 KCNE3 KCNF1 KCNH1 KCNJ10 KCNJ11 KCNJ12 KCNK12 KCNK17 KCNK5 KCNK9 KCNN1 KCNN2 KCNN4 KCNQ2 KCNQ5 KCNS3 KCTD11 KDM5B KDM6B KDM7A KDR KHDRBS2 KHDRBS3 KHK KIAA0040 KIAA0232 KIAA0513 KIAA1210 KIAA1549L KIAA1614 KIAA1755 KIF19 KIF1A KIF21B KIF26A KIFC2 KIR2DL1 KITLG KLHDC1 KLHDC8B KLHL21 KLHL26 KLHL4 KLK10 KLK11 KLK6 KLK7 KMT5B KMT5C KNDC1 KRABD3 KREMEN2 KRT14 KRT16 KRT19 KRT27 KRT6A KRT7 KRT79 KRT81 KRT85 KRT86 KRTAP19-1 KSR1 KYNU L3HYPDH LAD1 LAMA1 LAMA5 LAMB3 LAPTM5 LBH LCN1 LCN10 LCN15 LCN2 LCN6 LCNL1 LCP1 LDHA LDLRAD3 LDLRAD4 LEFTY1 LFNG LGALS3 LGMN LGR4 LGR6 LHX5 LIF LILRB2 LIMA1 LIMCH1 LIMK2 LIMS2 LINGO4 LIPA LMF1 LMNTD1 LMO4 LMTK1 LMTK3 LOC728392 LOX LOXHD1 LOXL2 LOXL3 LPIN3 LPXN LRAT LRATD2 LRIF1 LRIG3 LRP1 LRP2 LRRC10B LRRC14B LRRC32 LRRC73 LRRC8D LRRC8E LSAMP LSR LTBP2 LTBP3 LTC4S LURAP1L LY6D LY6H LY96 LYNX1 LYPD1 LYPD2 LYPD6 LYPD6B LYSMD4 LYST LYZ LZTS1 MACIR MAFA MAFF MAGEC3 MAGED2 MAL MAP1B MAP1LC3A MAP2K6 MAP3K5 MAP7 MAP7D2 MAPK13 MAPK15 MAPK8IP1 MAPK8IP3 MAPKBP1 MAPRE2 MARCKS MARCKSL1 MARK4 MAT1A MATN2 MATN3 MB21D2 MBLAC2 MC1R MCAM MCC MCF2L MCTP1 MCTP2 MCUB MDFI MDGA2 MDK MEAK7 MEF2C MEFV MEGF9 MEP1A METRNL METTL8 MFAP2 MFNG MGAT3 MGST1 MICAL2 MICALL2 MID1 MIDN MIEF2 MIER2 MIMS2 MINAR1 MISP MITF MKNK2 MLANA MLC1 MLXIPL MME MMP14 MMP15 MMP16 MMP8 MMP9 MMRN2 MOB3C MOG MOK MOXD1 MPO MPP2 MPP4 MPPED1 MPZ MRC2 MREG MRGPRX4 MROH6 MSC MSI1 MSRB1 MST1R MT1F MT1X MT2A MT4 MTFP1 MTMR11 MTSS2 MTUS1 MVP MXD1 MXI1 MXRA7 MXRA8 MYADM MYB MYBPC3 MYC MYEOV MYH14 MYH15 MYL10 MYL3 MYL4 MYLK2 MYLK3 MYMK MYO1E MYO1G MYO7A MYO7B MYOF MYOM3 MYORG MYPN MYRF MYT1 N4BP3 NACAD NAGS NANOS1 NATD1 NAV2 NAV3 NBPF4 NCALD NCF2 NCMAP NCOA7 NDRG1 NDRG4 NECAB3 NECTIN4 NEDD4L NEGR1 NES NEURL3 NFATC1 NFATC4 NFE2 NFE2L3 NFIA NFKBIE NGEF NGFR NHERF2 NHERF4 NHSL1 NHSL3 NINJ2 NINL NIPAL4 NKAIN4 NKX2-8 NKX3-1 NKX6-2 NLGN1 NLN NLRC5 NLRP13 NMI NNMT NOG NOL4L NOS3 NOTCH3 NOTUM NOVA2 NPFFR1 NPTX1 NPTXR NQO1 NR0B1 NR4A1 NR4A3 NR5A1 NRARP NRGN NRIP2 NRIP3 NRN1 NRP1 NRROS NT5E NTF4 NTHL1 NTRK1 NUAK1 NUAK2 NXN NYAP1 OAS2 OASL OBP2B OBSCN OCA2 OLAH OLFM1 OLFML2A OLFML3 OLIG1 OPRK1 OPRL1 OPTN OR1F1 OR2T1 OR4A16 OR5AU1 OR7A5 OSBP2 OSBPL10 OSM OTOF OTOG OTUD6A P2RX2 P2RX3 P2RY2 P4HA2 P4HTM PAEP PAG1 PAK6 PALD1 PAQR5 PARD6G PARP3 PATJ PAX4 PBXIP1 PC PCBD1 PCBP4 PCDH1 PCDH18 PCDH7 PCK1 PCLO PCP4L1 PCSK1 PCSK5 PDCD1 PDCD2L PDE1B PDE1C PDE2A PDE3B PDE4A PDE4B PDE4C PDE6G PDGFA PDGFB PDGFRB PDLIM4 PDLIM5 PDLIM7 PDZD4 PDZD7 PEAR1 PECAM1 PEG10 PER2 PERM1 PEX5L PGA5 PGAM2 PGAP6 PGC PGF PGM2L1 PGPEP1L PHEX PHLDA1 PHLDB1 PHLDB2 PHYHIP PIGR PIK3CG PIK3R3 PIM1 PIP4K2A PITPNC1 PITPNM2 PKDCC PKP1 PKP3 PLAAT3 PLAC1 PLAC8 PLAT PLAU PLB1 PLCD1 PLCD3 PLCH2 PLEC PLEK2 PLEKHB1 PLEKHF1 PLEKHG5 PLEKHG6 PLEKHO1 PLEKHO2 PLEKHS1 PLK3 PLK5 PLLP PLPP2 PLPP5 PLPP7 PLSCR4 PLXDC2 PLXNA2 PLXNA3 PLXNB1 PLXNB3 PNLIPRP3 PNMA5 PNPLA2 PODXL POFUT2 POLD4 POLE POLR3G POPDC3 POU3F1 POU3F2 PPARGC1A PPARGC1B PPFIBP2 PPIF PPL PPM1H PPM1M PPP1R16B PPP1R18 PPP2R2B PPP2R5B PPP4R4 PRAP1 PRDM1 PRDM7 PRKAG2 PRKCZ PRKD1 PRMT3 PRNP PROB1 PROM2 PROP1 PRR16 PRR18 PRR5L PRRG4 PRSS21 PRSS22 PRSS36 PRSS8 PRTFDC1 PRUNE2 PRX PSAT1 PSD4 PSG1 PSG11 PSTPIP1 PSTPIP2 PTAFR PTGDS PTGES PTGIR PTH2 PTK6 PTK7 PTP4A3 PTPN6 PTPN7 PTPRB PTPRE PTPRM PTPRN PTPRN2 PTPRZ1 PWWP2B PXDN PXMP2 PYM1 PYY QPRT QTGAL RAB11FIP4 RAB17 RAB27A RAB27B RAB31 RAB32 RAB37 RAB38 RAET1L RAG1 RALGDS RAP2B RAPGEF3 RARG RASA4 RASAL1 RASAL2 RASD1 RASEF RASGEF1A RASGRF1 RASGRP1 RASGRP2 RASGRP3 RASL12 RASSF3 RASSF4 RASSF5 RAX2 RBBP8NL RBM20 RBP1 RBP3 RBP4 RCHY1 RCN3 RELT REM1 RFLNB RGCC RGL2 RGS1 RGS17 RGS20 RGS3 RGS4 RGS8 RGS9 RHBDF1 RHBDL3 RHD RHOB RHOBTB1 RHOBTB3 RHOD RHOJ RILP RIMS3 RIPK3 RIPOR3 RIT1 RND2 RND3 RNF112 RNF125 RNF144A RNF144B RNF150 RNF183 RNF19A RNFT1 ROBO4 ROPN1 ROPN1L RORA RORC RP1 RPL3L RPS6KA1 RPS6KA5 RRAD RSU1 RTL1 RTL3 RXFP1 RXRG RYR1 S100A1 S100A13 S100A2 S100A3 S100A4 S100A5 S100P SACK1A SACK1G SACK1H SALL3 SAMD5 SAMD9L SANBR SAT1 SATB2 SBK2 SBK3 SCARF1 SCARF2 SCD5 SCFD2 SCML4 SCN2A SCN4A SCN5A SCN8A SCNN1B SCUBE1 SCUBE2 SCUBE3 SDC1 SDHAF3 SDK2 SEC14L2 SEC14L4 SEC24D SELENOM SELENOV SEMA3A SEMA3B SEMA3C SEMA3F SEMA3G SEMA5A SEMA6A SEMA6C SEMA7A SERINC2 SERINC5 SERPINA1 SERPINA11 SERPINA12 SERPINA2 SERPINA4 SERPINA5 SERPINA9 SERPINB2 SERPINE1 SERPINF2 SERPINH1 SERTAD1 SERTAD4 SESN2 SETDB2 SEZ6L SFN SGCD SGK2 SGK3 SH2D1A SH2D5 SH3BGR SH3BGRL SH3PXD2A SHANK1 SHB SHC2 SHF SHISA4 SHISA8 SHISAL1 SHROOM2 SHROOM3 SHTN1 SIDT2 SIGMAR1 SIK1 SIPA1L1 SIRT2 SIX4 SLAIN1 SLAMF7 SLC12A7 SLC13A5 SLC16A3 SLC16A5 SLC18B1 SLC19A1 SLC19A2 SLC19A3 SLC1A1 SLC1A4 SLC1A6 SLC22A11 SLC22A17 SLC22A31 SLC25A19 SLC25A36 SLC25A37 SLC26A11 SLC26A4 SLC27A5 SLC28A3 SLC29A4 SLC2A1 SLC2A10 SLC2A3 SLC2A4RG SLC2A6 SLC31A2 SLC35D1 SLC35F1 SLC37A2 SLC38A3 SLC43A2 SLC45A2 SLC45A3 SLC4A1 SLC4A3 SLC4A9 SLC5A8 SLC5A9 SLC60A1 SLC6A12 SLC6A15 SLC6A19 SLC6A3 SLC7A11 SLC7A7 SLC9A3 SLCO2B1 SLCO4A1 SLIT3 SLITRK6 SLURP1 SMARCD3 SMIM10 SMO SMOC1 SMOX SMS SMYD3 SNAI1 SNCG SNX10 SOCS2 SOCS3 SOHLH2 SORBS1 SORBS3 SORD SOX5 SOX8 SP6 SPAG4 SPARC SPARCL1 SPATA31A6 SPATA31D1 SPATS1 SPEG SPHK1 SPINT1 SPMAP2 SPN SPOCK2 SPON2 SPP1 SPPL3 SPTBN4 SRARP SRC SRCIN1 SRGN SRM SRMS SRPK3 SRRD SRRM3 SRSF12 SSTR3 ST14 ST3GAL6 ST6GALNAC1 ST6GALNAC2 ST6GALNAC3 ST6GALNAC5 ST8SIA1 ST8SIA2 ST8SIA5 STAMBPL1 STAP2 STARD8 STAT5A STC1 STC2 STEAP1 STING1 STK32A STK32B STMN3 STRA6 STX5 SUFU SULF2 SULT1A1 SUOX SUSD3 SUSD4 SYNGR3 SYNPO2L SYP SYT3 SYT5 SYT7 SYTL1 SYTL2 SYTL3 SYTL4 SYTL5 TACC2 TAFA2 TAFA5 TAMALIN TANC2 TAOK3 TAS1R1 TBC1D10A TBC1D10C TBC1D26 TBC1D28 TBC1D4 TBKBP1 TBX4 TCEAL2 TCEAL6 TCF15 TCF7 TCN1 TCP11L2 TDRD3 TEAD3 TEKT2 TEKT5 TF TFAP2A TFAP4 TFCP2L1 TFEB TFPI TFPI2 TGFB1I1 TGFBR3 TGM5 THAP11 THBS2 THBS3 THEM6 TIAM1 TIE1 TIMP3 TIMP4 TINAGL1 TLCD2 TLE2 TLE3 TLE5 TLR4 TLR5 TLX1 TM4SF1 TM4SF18 TM7SF3 TMC4 TMC6 TMEM109 TMEM121 TMEM130 TMEM139 TMEM151A TMEM176B TMEM198 TMEM255A TMEM278 TMEM40 TMEM59L TMEM63C TMEM71 TMEM86A TMEM92 TMEM94 TMIE TMPRSS2 TMT1A TMTC1 TMTC2 TNC TNF TNFAIP2 TNFRSF10A TNFRSF14 TNFRSF19 TNFRSF1A TNFRSF1B TNFRSF25 TNFRSF4 TNFRSF9 TNFSF13B TNFSF15 TNFSF4 TNIK TNIP1 TNK2 TNNI2 TNNT3 TNS1 TNS2 TOP1MT TOR4A TP53INP1 TP53INP2 TP73 TPD52L1 TPPP3 TRABD2B TRAF1 TRAF4 TREM1 TRERF1 TRIM2 TRIM29 TRIM47 TRIM48 TRIM58 TRIM63 TRO TRPV4 TRPV6 TSC22D3 TSKS TSPAN11 TSPAN15 TSPAN9 TSPYL2 TTBK1 TTLL10 TTR TTYH1 TUBA4A TUBA8 TUBB2A TUBB2B TULP3 TWSG1 TXK TXNRD1 TYR UBE2E1 UBE2U UBN1 UBR1 UGT2B7 ULBP2 ULBP3 UNC13C UNC5B UNC5CL USH1C USHBP1 USP43 UTRN VAMP8 VANGL2 VASH2 VASN VAV1 VCAN VCX3B VEGFC VGLL3 VGLL4 VIL1 VILL VMA22 VPREB3 VPS37D VRTN VSIG2 VWA1 VWA2 VWA5A VWA7 VWF WDR72 WFDC2 WFS1 WIPF1 WNK2 WNT11 WNT3 WNT6 WNT9A WTIP WWTR1 XAF1 XBP1 XIRP2 XK XYLB XYLT1 YPEL2 YPEL3 YPEL5 ZBTB43 ZBTB46 ZC3H12A ZC3H12D ZCCHC24 ZCCHC9 ZDBF2 ZDHHC23 ZFAND6 ZG16B ZMIZ1 ZNF114 ZNF185 ZNF267 ZNF275 ZNF280A ZNF311 ZNF365 ZNF433 ZNF44 ZNF442 ZNF471 ZNF488 ZNF554 ZNF583 ZNF629 ZNF689 ZNF705D ZNF711 ZNF77 ZNF799 ZNF804A ZNF844 ZNF85 ZNF853 ZSCAN30 ZSWIM4

Column: elife-64370-supp4.xlsx-FC_1_p_0_05-gene_id; elife-64370-supp4.xlsx-FC_1_p_0_05-gene
Caption: RNA-seq of SKMEL2 TetOn SATB2 48 hr +/- doxycycline.(Sheet 1) Genes with a log(2) fold change >1.0 and a p-value<0.05. (Sheet 2) Unfiltered RNA-seq expression data
Genes (1932): A2M ABAT ABCA1 ABCA2 ABCA7 ABCB4 ABCB5 ABCC11 ABCC2 ABCG5 ABHD2 ABLIM2 ABR ACADVL ACAN ACAP1 ACCSL ACE ACHE ACP5 ACP6 ACSF2 ACSL6 ACTL7B ACTL8 ACVRL1 ADA ADAM19 ADAM21 ADAM8 ADAMTS1 ADAMTS15 ADAMTS17 ADAMTS4 ADAMTS6 ADAMTS7 ADAMTSL1 ADAMTSL2 ADAP1 ADAT2 ADCY2 ADCY8 ADGRB1 ADGRD1 ADGRE1 ADGRF1 ADGRF4 ADGRL4 ADISSP ADM2 ADORA3 ADRA1B ADSS1 AEBP1 AFAP1L1 AFAP1L2 AGMO AGPAT1 AGT AHR AIF1L AIM2 AJAP1 AK5 AKAP1 AKAP12 AKAP6 AKR1B10 AKR1C3 AKR1D1 ALCAM ALDH16A1 ALDH1A1 ALDH1A3 ALDH1B1 ALDH2 ALK ALOXE3 ALPG ALPI ALPK1 ALPP ALS2CL ALX1 AMOTL2 AMPD3 AMPH ANGPTL2 ANGPTL4 ANK1 ANK2 ANKAR ANKDD1A ANKEF1 ANKRD1 ANKRD30B ANKRD33B ANKRD44 ANKRD65 ANO1 ANO7 ANPEP ANTXR1 ANXA1 ANXA10 ANXA9 AOX1 AP1S2 APOA4 APOC2 APOE APOL1 APOL2 APOLD1 AQP1 AQP3 AQP5 AQP6 AQP7 ARC ARHGAP15 ARHGAP18 ARHGAP23 ARHGAP29 ARHGAP30 ARHGAP31 ARHGAP9 ARHGDIB ARHGDIG ARHGEF10L ARHGEF16 ARHGEF19 ARHGEF28 ARHGEF3 ARHGEF40 ARID3B ARID5B ARL10 ARL14EPL ARMC9 ARMCX1 ARRB1 ARRDC4 ARSI ARSJ ASAH1 ASB2 ASB9 ASPG ASS1 ATF3 ATOSA ATOSB ATP10A ATP10B ATP12A ATP1A3 ATP2A3 ATP2B3 ATP2B4 ATP2C2 ATP6V0A4 ATP6V0D2 ATP8A1 AXIN2 AXL AZGP1 B3GALNT1 B3GALT1 B3GALT4 B3GNT7 B4GALNT3 B4GALT4 B4GALT6 BACE1 BACH2 BAIAP2L2 BBC3 BCAR1 BCAT1 BCHE BCORL1 BDNF BEND6 BEX5 BFSP1 BHLHA15 BHLHE23 BHLHE41 BIN1 BIN2 BIRC3 BLACAT1 BLK BMF BMP8A BMPER BMPR1B BMX BOP1 BPIFB2 BPIFB3 BPIFB4 BRSK1 BSND BSPRY BST2 BTBD16 BTBD19 BTG2 BTN3A3 BZW2 C10orf120 C11orf86 C11orf96 C1QL4 C1QTNF12 C1QTNF4 C1QTNF5 C1QTNF8 C1orf210 C1orf94 C20orf203 C20orf204 C3 C6orf132 CA3 CABLES1 CACNA1G CACNA1H CACNA1I CACNG1 CADM1 CALB2 CALCOCO1 CALCR CALHM3 CALML5 CAMK2A CAMK2B CAMK2D CAMP CAMSAP3 CAPN5 CAPN8 CARD10 CARD16 CARD6 CASP1 CASP4 CASTOR1 CAVIN3 CBARP CBR3 CCBE1 CCDC167 CCDC186 CCDC197 CCDC60 CCDC88C CCL20 CCL22 CCN2 CCND1 CCNG2 CCR3 CD19 CD247 CD300C CD300LF CD34 CD36 CD44 CD70 CD74 CD79B CD82 CD8A CD9 CD96 CDC16 CDC42BPG CDC42EP1 CDC42EP2 CDC42EP4 CDCA7L CDH13 CDH15 CDH19 CDH24 CDH3 CDH7 CDK18 CDKN1A CDKN1C CDSN CEACAM21 CEBPA CELF2 CELSR2 CERCAM CERS1 CES5A CFD CFH CGB7 CGN CGNL1 CHAC1 CHD5 CHEK2 CHGA CHI3L2 CHKA CHMP4C CHN1 CHRM4 CHRNA4 CHRNB4 CHST1 CHST13 CHST3 CIB2 CIDEA CILP2 CIMAP1D CIROZ CISH CIT CITED1 CITED2 CLCN2 CLCNKA CLCNKB CLDN19 CLDN4 CLDN9 CLEC17A CLEC2B CLIC3 CLIC6 CLIP4 CLSTN3 CLTRN CLU CMTM5 CNBD2 CNKSR2 CNN1 CNOT12 CNPY1 CNTFR CNTNAP1 COL11A2 COL13A1 COL15A1 COL19A1 COL1A1 COL23A1 COL27A1 COL2A1 COL4A5 COL5A1 COL5A3 COL6A1 COL6A2 COL6A3 COL7A1 COL8A2 COL9A1 COL9A2 COL9A3 COLEC10 COPZ2 CORO1A CORO2B COX6B2 COXFA4L3 CPA4 CPED1 CPLX1 CPM CPN1 CPNE5 CPNE7 CRABP2 CRACD CRACR2B CRB3 CREB3L2 CREB3L3 CREG1 CRIM1 CRIP2 CRLF1 CRYAA CRYAB CRYBB1 CRYBG2 CRYGC CRYL1 CSF1 CSF2RB CSPG4 CSRNP1 CSRP2 CST1 CTDSPL CTIF CTLA4 CTSB CTSC CTSE CTSV CTSZ CUBN CX3CL1 CXCL6 CXCL8 CXXC5 CYB5R2 CYGB CYLD CYP11A1 CYP1A1 CYP2S1 CYP39A1 CYP7B1 CYSRT1 CYTH4 DAAM1 DAB2IP DACT1 DAO DAPK2 DBN1 DCBLD2 DCHS1 DCSTAMP DCT DCTPP1 DDAH2 DDR1 DEF6 DEGS2 DENND2A DENND2B DENND6B DEPP1 DES DGKA DHCR7 DHH DIP2C DIRAS1 DISP2 DIXDC1 DKK1 DLL1 DLX3 DMBT1 DMBX1 DMD DMKN DMPK DMRTB1 DNAH1 DNAH10 DNAH6 DNAI1 DNAI2 DNAJC12 DNASE1L3 DNER DOC2B DOK7 DOP1B DPYD DPYSL3 DRP2 DST DTNA DTWD1 DTWD2 DTX3 DUOX1 DUSP1 DUSP10 DUSP15 DUSP19 DUSP2 DUSP5 DUSP6 DUSP8 DUXA DYNC1I1 DYNC2LI1 DYSF EBF4 EBI3 ECE1 ECM1 ECSCR EDIL3 EDN2 EDNRB EEA1 EEF2K EEIG1 EFCAB12 EFNA1 EFNA3 EFNA5 EFNB1 EFS EGR1 EHD1 EHD2 ELF1 ELK3 ELN ELOVL6 ELOVL7 EML1 EMX1 ENG ENOX1 ENPP1 ENPP2 ENTHD1 ENTPD2 EPAS1 EPCAM EPHA10 EPHA2 EPHA3 EPHA4 EPHB3 EPPK1 EPS8 EPS8L2 EPSTI1 ERBB2 ESPNL ESR1 ESRP1 ETHE1 ETV1 EVA1A EXOC3L2 EXPH5 EXT1 EYA1 F11R F12 F13A1 F2R F7 FAAH FABP3 FABP6 FADS3 FAHD2B FAM107A FAM110C FAM131C FAM162A FAM167A FAM167B FAM170A FAM181A FAM184B FAM222A FAM25A FAM3B FAM3D FAM43A FAM81A FAM90A1 FAP FASLG FAT2 FAXDC2 FBLIM1 FBLL1 FBLN1 FBLN2 FBP1 FBXO36 FCGR2A FCRL6 FEZ1 FFAR1 FFAR3 FGD3 FGF1 FGF4 FGF8 FGFBP2 FGFR1 FGFR3 FGFRL1 FGR FHL2 FHL3 FIBCD1 FIGNL2 FJX1 FLNC FLRT2 FLRT3 FLT1 FMNL1 FN1 FOSB FOSL2 FOXA3 FOXD3 FOXO3B FOXP1 FOXS1 FRAS1 FRG2B FRK FRMD3 FRMD5 FRMD8 FRMPD4 FSCN1 FSTL1 FSTL3 FSTL5 FURIN FUT1 FZD2 FZD4 FZD8 GAB4 GABBR1 GABPB1 GAD1 GADD45B GAL GAL3ST2 GAL3ST3 GAL3ST4 GALNT10 GALNT3 GALNT5 GALR2 GARIN5B GAS1 GAS2L3 GASK1A GASK1B GATA1 GATA5 GBGT1 GBP1 GBP2 GBP3 GCGR GCKR GDF1 GDF11 GDF5 GDPD5 GEM GFAP GFI1B GFOD1 GFPT2 GFRA2 GGT1 GGTA1 GHRHR GIMAP2 GIPC3 GIPR GJA3 GJC2 GK GLIPR2 GLT1D1 GLTP GLUL GMFG GMPR GNAT1 GNAZ GNG11 GNG7 GNLY GPCPD1 GPD1 GPD1L GPM6B GPNMB GPR137B GPR142 GPR143 GPR157 GPR162 GPR17 GPR179 GPR31 GPR37 GPR65 GPR85 GPRIN2 GPSM1 GPSM3 GPT2 GPX3 GPX7 GRAMD2A GRB7 GRIK2 GRIN2D GRM4 GSDMA GSDMC GTF2IRD1 GTPBP2 GZMM H1-0 H1-8 H2BC5 HAPLN2 HAPLN3 HAPLN4 HAS2 HBA1 HBEGF HCN4 HDAC11 HDAC5 HDAC9 HECTD2 HES2 HES4 HEYL HHIPL2 HID1 HIVEP3 HKDC1 HLA-DMB HLA-DRA HMGA2 HMGCL HNF4A HOXA11 HPCAL4 HPGD HPS4 HR HRH1 HS3ST6 HSD17B3 HSPA1A HSPA1B HSPA1L HSPA6 HSPB1 HSPG2 HTR3B HTR7 HTRA1 HTRA3 HYAL1 ICOS ICOSLG ID4 IER5L IFFO2 IFI16 IFI27 IFI44 IFIT3 IFITM10 IFNA17 IFNA4 IGDCC3 IGF2BP1 IGF2BP3 IGFBP2 IGFBP3 IGFBP4 IGLL5 IGLON5 IGSF11 IGSF8 IKBKE IL11 IL13 IL16 IL17B IL18 IL1RAPL1 IL20RB IL21R IL23A IL23R IL32 IL34 IL4R IL6R IMMP2L INAVA INMT INPP4B INPP5D INSC INSIG2 IQSEC1 IRAG1 IRAK2 IRF1 IRF4 IRF7 IRF9 IRGC IRS1 ISG20 ISM2 ITGA2 ITGA4 ITGA5 ITGA7 ITGA9 ITGAD ITGB4 ITGB6 ITGB7 ITIH5 ITIH6 ITLN1 ITPK1 ITPRIP JAG1 JAG2 JAK3 JPH3 JUN JUNB JUP KALRN KAT2B KATNB1 KCNA7 KCNC4 KCNE3 KCNF1 KCNH1 KCNJ10 KCNJ11 KCNK12 KCNK17 KCNK5 KCNK9 KCNN1 KCNN2 KCNN4 KCNQ2 KCNQ5 KCNS3 KCTD11 KDM5B KDM6B KDM7A KDR KHDRBS2 KHDRBS3 KHK KIAA0040 KIAA0232 KIAA0513 KIAA1210 KIAA1549L KIAA1614 KIAA1755 KIF19 KIF1A KIF21B KIF26A KIFC2 KIR2DL1 KITLG KLHDC1 KLHDC8B KLHL21 KLHL26 KLHL4 KLK10 KLK11 KLK6 KLK7 KMT5B KMT5C KNDC1 KRABD3 KREMEN2 KRT14 KRT16 KRT19 KRT27 KRT6A KRT7 KRT79 KRT81 KRT85 KRT86 KRTAP19-1 KSR1 KYNU L3HYPDH LAD1 LAMA1 LAMA5 LAMB3 LAPTM5 LBH LCN1 LCN10 LCN15 LCN2 LCN6 LCNL1 LCP1 LDHA LDLRAD3 LDLRAD4 LEFTY1 LFNG LGALS3 LGMN LGR4 LGR6 LHX5 LIF LILRB2 LIMA1 LIMCH1 LIMK2 LIMS2 LINGO4 LIPA LMF1 LMNTD1 LMO4 LMTK1 LMTK3 LOC728392 LOX LOXHD1 LOXL2 LOXL3 LPIN3 LPXN LRAT LRATD2 LRIF1 LRIG3 LRP1 LRP2 LRRC10B LRRC14B LRRC32 LRRC73 LRRC8D LRRC8E LSAMP LSR LTBP2 LTBP3 LTC4S LURAP1L LY6D LY6H LY96 LYNX1 LYPD1 LYPD2 LYPD6 LYPD6B LYSMD4 LYST LYZ LZTS1 MACIR MAFA MAFF MAGEC3 MAGED2 MAL MAP1B MAP1LC3A MAP2K6 MAP3K5 MAP7 MAP7D2 MAPK13 MAPK15 MAPK8IP1 MAPK8IP3 MAPKBP1 MAPRE2 MARCKS MARCKSL1 MARK4 MAT1A MATN2 MATN3 MB21D2 MBLAC2 MC1R MCAM MCC MCF2L MCTP1 MCTP2 MCUB MDFI MDGA2 MDK MEAK7 MEF2C MEFV MEGF9 MEP1A METRNL METTL8 MFAP2 MFNG MGAT3 MGST1 MICAL2 MICALL2 MID1 MIDN MIEF2 MIER2 MIMS2 MINAR1 MISP MITF MKNK2 MLANA MLC1 MLXIPL MME MMP14 MMP15 MMP16 MMP8 MMP9 MMRN2 MOB3C MOG MOK MOXD1 MPO MPP2 MPP4 MPPED1 MPZ MRC2 MREG MRGPRX4 MROH6 MSC MSI1 MSRB1 MST1R MT1F MT1X MT2A MT4 MTFP1 MTMR11 MTSS2 MTUS1 MVP MXD1 MXI1 MXRA7 MXRA8 MYADM MYB MYBPC3 MYC MYEOV MYH14 MYH15 MYL10 MYL3 MYL4 MYLK2 MYLK3 MYMK MYO1E MYO1G MYO7A MYO7B MYOF MYOM3 MYORG MYPN MYRF MYT1 N4BP3 NACAD NAGS NANOS1 NATD1 NAV2 NAV3 NBPF4 NCALD NCF2 NCMAP NCOA7 NDRG1 NDRG4 NECAB3 NECTIN4 NEDD4L NEGR1 NES NEURL3 NFATC1 NFATC4 NFE2 NFE2L3 NFIA NFKBIE NGEF NGFR NHERF2 NHERF4 NHSL1 NHSL3 NINJ2 NINL NIPAL4 NKAIN4 NKX2-8 NKX3-1 NKX6-2 NLGN1 NLN NLRC5 NLRP13 NMI NNMT NOG NOL4L NOS3 NOTCH3 NOTUM NOVA2 NPFFR1 NPTX1 NPTXR NQO1 NR0B1 NR4A1 NR4A3 NR5A1 NRARP NRGN NRIP2 NRIP3 NRN1 NRP1 NRROS NT5E NTF4 NTHL1 NTRK1 NUAK1 NUAK2 NXN NYAP1 OAS2 OASL OBP2B OBSCN OCA2 OLAH OLFM1 OLFML2A OLFML3 OLIG1 OPRK1 OPRL1 OPTN OR1F1 OR2T1 OR4A16 OR5AU1 OR7A5 OSBP2 OSBPL10 OSM OTOF OTOG OTUD6A P2RX2 P2RX3 P2RY2 P4HA2 P4HTM PAEP PAG1 PAK6 PALD1 PAQR5 PARD6G PARP3 PATJ PAX4 PBXIP1 PC PCBD1 PCBP4 PCDH1 PCDH18 PCDH7 PCK1 PCLO PCP4L1 PCSK1 PCSK5 PDCD1 PDCD2L PDE1B PDE1C PDE2A PDE3B PDE4A PDE4B PDE4C PDE6G PDGFA PDGFB PDGFRB PDLIM4 PDLIM5 PDLIM7 PDZD4 PDZD7 PEAR1 PECAM1 PEG10 PER2 PERM1 PEX5L PGA5 PGAM2 PGAP6 PGC PGF PGM2L1 PGPEP1L PHEX PHLDA1 PHLDB1 PHLDB2 PHYHIP PIGR PIK3CG PIK3R3 PIM1 PIP4K2A PITPNC1 PITPNM2 PKDCC PKP1 PKP3 PLAAT3 PLAC1 PLAC8 PLAT PLAU PLB1 PLCD1 PLCD3 PLCH2 PLEC PLEK2 PLEKHB1 PLEKHF1 PLEKHG5 PLEKHG6 PLEKHO1 PLEKHO2 PLEKHS1 PLK3 PLK5 PLLP PLPP2 PLPP5 PLPP7 PLSCR4 PLXDC2 PLXNA2 PLXNA3 PLXNB1 PLXNB3 PNLIPRP3 PNMA5 PNPLA2 PODXL POFUT2 POLD4 POLE POLR3G POPDC3 POU3F1 POU3F2 PPARGC1A PPARGC1B PPFIBP2 PPIF PPL PPM1H PPM1M PPP1R16B PPP1R18 PPP2R2B PPP2R5B PPP4R4 PRAP1 PRDM1 PRDM7 PRKAG2 PRKCZ PRKD1 PRMT3 PRNP PROB1 PROM2 PROP1 PRR16 PRR18 PRR5L PRRG4 PRSS21 PRSS22 PRSS36 PRSS8 PRTFDC1 PRUNE2 PRX PSAT1 PSD4 PSG1 PSG11 PSTPIP1 PSTPIP2 PTAFR PTGDS PTGES PTGIR PTH2 PTK6 PTK7 PTP4A3 PTPN6 PTPN7 PTPRB PTPRE PTPRM PTPRN PTPRN2 PTPRZ1 PWWP2B PXDN PXMP2 PYM1 PYY QPRT QTGAL RAB11FIP4 RAB17 RAB27A RAB27B RAB31 RAB32 RAB37 RAB38 RAET1L RAG1 RALGDS RAP2B RAPGEF3 RARG RASA4 RASAL1 RASAL2 RASD1 RASEF RASGEF1A RASGRF1 RASGRP1 RASGRP2 RASGRP3 RASL12 RASSF3 RASSF4 RASSF5 RAX2 RBBP8NL RBM20 RBP1 RBP3 RBP4 RCHY1 RCN3 RELT REM1 RFLNB RGCC RGL2 RGS1 RGS17 RGS20 RGS3 RGS4 RGS8 RGS9 RHBDF1 RHBDL3 RHD RHOB RHOBTB1 RHOBTB3 RHOD RHOJ RILP RIMS3 RIPK3 RIPOR3 RIT1 RND2 RND3 RNF112 RNF125 RNF144A RNF144B RNF150 RNF183 RNF19A RNFT1 ROBO4 ROPN1 ROPN1L RORA RORC RP1 RPL3L RPS6KA1 RPS6KA5 RRAD RSU1 RTL1 RTL3 RXFP1 RXRG RYR1 S100A1 S100A13 S100A2 S100A3 S100A4 S100A5 S100P SACK1A SACK1G SACK1H SALL3 SAMD5 SAMD9L SANBR SAT1 SATB2 SBK2 SBK3 SCARF1 SCARF2 SCD5 SCFD2 SCML4 SCN2A SCN4A SCN5A SCN8A SCNN1B SCUBE1 SCUBE2 SCUBE3 SDC1 SDHAF3 SDK2 SEC14L2 SEC14L4 SEC24D SELENOM SELENOV SEMA3A SEMA3B SEMA3C SEMA3F SEMA3G SEMA5A SEMA6A SEMA6C SEMA7A SERINC2 SERINC5 SERPINA1 SERPINA11 SERPINA12 SERPINA2 SERPINA4 SERPINA5 SERPINA9 SERPINB2 SERPINE1 SERPINF2 SERPINH1 SERTAD1 SERTAD4 SESN2 SETDB2 SEZ6L SFN SGCD SGK2 SGK3 SH2D1A SH2D5 SH3BGR SH3BGRL SH3PXD2A SHANK1 SHB SHC2 SHF SHISA4 SHISA8 SHISAL1 SHROOM2 SHROOM3 SHTN1 SIDT2 SIGMAR1 SIK1 SIPA1L1 SIRT2 SIX4 SLAIN1 SLAMF7 SLC12A7 SLC13A5 SLC16A3 SLC16A5 SLC18B1 SLC19A1 SLC19A2 SLC19A3 SLC1A1 SLC1A4 SLC1A6 SLC22A11 SLC22A17 SLC22A31 SLC25A19 SLC25A36 SLC25A37 SLC26A11 SLC26A4 SLC27A5 SLC28A3 SLC29A4 SLC2A1 SLC2A10 SLC2A3 SLC2A4RG SLC2A6 SLC31A2 SLC35D1 SLC35F1 SLC37A2 SLC38A3 SLC43A2 SLC45A2 SLC45A3 SLC4A1 SLC4A3 SLC4A9 SLC5A8 SLC5A9 SLC60A1 SLC6A12 SLC6A15 SLC6A19 SLC6A3 SLC7A11 SLC7A7 SLC9A3 SLCO2B1 SLCO4A1 SLIT3 SLITRK6 SLURP1 SMARCD3 SMIM10 SMO SMOC1 SMOX SMS SMYD3 SNAI1 SNCG SNX10 SOCS2 SOCS3 SOHLH2 SORBS1 SORBS3 SORD SOX5 SOX8 SP6 SPAG4 SPARC SPARCL1 SPATA31A6 SPATA31D1 SPATS1 SPEG SPHK1 SPINT1 SPMAP2 SPN SPOCK2 SPON2 SPP1 SPPL3 SPTBN4 SRARP SRC SRCIN1 SRGN SRM SRMS SRPK3 SRRD SRRM3 SRSF12 SSTR3 ST14 ST3GAL6 ST6GALNAC1 ST6GALNAC2 ST6GALNAC3 ST6GALNAC5 ST8SIA1 ST8SIA2 ST8SIA5 STAMBPL1 STAP2 STARD8 STAT5A STC1 STC2 STEAP1 STING1 STK32A STK32B STMN3 STRA6 STX5 SUFU SULF2 SULT1A1 SUOX SUSD3 SUSD4 SYNGR3 SYNPO2L SYP SYT3 SYT5 SYT7 SYTL1 SYTL2 SYTL3 SYTL4 SYTL5 TACC2 TAFA2 TAFA5 TAMALIN TANC2 TAOK3 TAS1R1 TBC1D10A TBC1D10C TBC1D26 TBC1D28 TBC1D4 TBKBP1 TBX4 TCEAL2 TCEAL6 TCF15 TCF7 TCN1 TCP11L2 TDRD3 TEAD3 TEKT2 TEKT5 TF TFAP2A TFAP4 TFCP2L1 TFEB TFPI TFPI2 TGFB1I1 TGFBR3 TGM5 THAP11 THBS2 THBS3 THEM6 TIAM1 TIE1 TIMP3 TIMP4 TINAGL1 TLCD2 TLE2 TLE3 TLE5 TLR4 TLR5 TLX1 TM4SF1 TM4SF18 TM7SF3 TMC4 TMC6 TMEM109 TMEM121 TMEM130 TMEM139 TMEM151A TMEM176B TMEM198 TMEM255A TMEM278 TMEM40 TMEM59L TMEM63C TMEM71 TMEM86A TMEM92 TMEM94 TMIE TMPRSS2 TMT1A TMTC1 TMTC2 TNC TNF TNFAIP2 TNFRSF10A TNFRSF14 TNFRSF19 TNFRSF1A TNFRSF1B TNFRSF25 TNFRSF4 TNFRSF9 TNFSF13B TNFSF15 TNFSF4 TNIK TNIP1 TNK2 TNNI2 TNNT3 TNS1 TNS2 TOP1MT TOR4A TP53INP1 TP53INP2 TP73 TPD52L1 TPPP3 TRABD2B TRAF1 TRAF4 TREM1 TRERF1 TRIM2 TRIM29 TRIM47 TRIM48 TRIM58 TRIM63 TRO TRPV4 TRPV6 TSC22D3 TSKS TSPAN11 TSPAN15 TSPAN9 TSPYL2 TTBK1 TTLL10 TTR TTYH1 TUBA4A TUBA8 TUBB2A TUBB2B TULP3 TWSG1 TXK TXNRD1 TYR UBE2E1 UBE2U UBN1 UBR1 UGT2B7 ULBP2 ULBP3 UNC13C UNC5B UNC5CL USH1C USHBP1 USP43 UTRN VAMP8 VANGL2 VASH2 VASN VAV1 VCAN VCX3B VEGFC VGLL3 VGLL4 VIL1 VILL VMA22 VPREB3 VPS37D VRTN VSIG2 VWA1 VWA2 VWA5A VWA7 VWF WDR72 WFDC2 WFS1 WIPF1 WNK2 WNT11 WNT3 WNT6 WNT9A WTIP WWTR1 XAF1 XBP1 XIRP2 XK XYLB XYLT1 YPEL2 YPEL3 YPEL5 ZBTB43 ZBTB46 ZC3H12A ZC3H12D ZCCHC24 ZCCHC9 ZDBF2 ZDHHC23 ZFAND6 ZG16B ZMIZ1 ZNF114 ZNF185 ZNF267 ZNF275 ZNF280A ZNF311 ZNF365 ZNF433 ZNF44 ZNF442 ZNF471 ZNF488 ZNF554 ZNF583 ZNF629 ZNF689 ZNF705D ZNF711 ZNF77 ZNF799 ZNF804A ZNF844 ZNF85 ZNF853 ZSCAN30 ZSWIM4
